Paper: PMC6825013
Source: Rummagene, which extracts columns of genes from supplementary tables. Genes are given as human symbols even where the study used another organism, and not in the table's order.

Column: CAS-110-3510-s007.xlsx-Sheet1-Unnamed_1
Caption: iProX partner repository13 with the dataset identifier PXD013152. Protein candidates are also listed in **Table S2**  Click here for additional data file
Genes (124): AARSD1, ABCA3, ALB, ANO9, ANXA2, APOA1, ARFGAP1, ARG1, ARMC5, ATRIP, AVPR1A, BACH2, BCL2L14, CACNB3, CASP10, CCDC27, CCDC57, CCDC8, CCDC91, CCNF, CHMP2B, CLEC4F, CMAS, CNTNAP2, COL1A1, COQ8B, CORO2A, CSF2RB, DCD, DCLK3, DDX46, DEPDC5, DSP, DYNC1H1, EFEMP2, EIF3G, ENTPD3, FAM124B, FGF10, FLG, FMOD, FSIP1, FURIN, FXYD1, GFAP, GH1, GH2, HERC1, HS3ST6, HSPA2, HSPA8, IL16, JUP, KANK2, KCNN4, KIF20B, KIF26A, KLHL1, KLHL29, KLK13, KRIT1, LGR5, LMNA, LMO2, LYZ, MAGI1, MAPKAP1, MCUB, MNMIP1, MYO18B, NECTIN1, NUCB1, OR4C12, OSBPL11, PACSIN2, PARPBP, PCDHB7, PCDHB9, PIK3AP1, PKP1, PPFIA4, PPFIBP2, PPP1R12A, PRMT5, PRSS1, PWP1, QSOX2, RAD50, RBBP5, RBM47, RC3H1, RPL6, RPS13, RPS27A, RPS6, RYR3, SHROOM3, SLC25A16, SMC4, SNED1, SPTA1, SRCAP, SRSF3, TADA2B, TAF4, TBC1D31, TCEA3, TEX12, TIPIN, TMCO6, TNNT1, TP53, TRIM21, TSSK4, TTC3, TUBA4A, UBB, USP26, UTY, UXS1, VAT1, VPS13A, WASHC4, ZIM2
